Paper: PMC6660927
Source: Rummagene, which extracts columns of genes from supplementary tables. Genes are given as human symbols even where the study used another organism, and not in the table's order.

Column: 13048_2019_Article_546.nxml--Primers
Caption: endogenous GAPDH. Real-time PCR was performed with multiple https://blast.ncbi.nlm.nih.gov/blast.cgi sequences as indicated in Table **1**  List of primer sequences for real time PCRCA-125MMP-2MMP-9TIMP-1TIMP-2TIMP-3GAPDH
Genes (5): MMP9 GAPDH MMP2 TIMP3 TIMP1
